Paper: PMC5517520 (part 46 of 64)
Source: Rummagene, which extracts columns of genes from supplementary tables. Genes are given as human symbols even where the study used another organism, and not in the table's order.

Column: 41598_2017_5960_MOESM3_ESM.xlsx-Supplementary_Table_3-Unnamed_30
Caption: kinase substrates from PhosphoSitePlus6, we generated high, medium and low stringency consensus motifs for **3**  Supplementary Table 3
Genes (766): COL7A1, TRARG1, CD101, HECTD4, ZNF559, LPCAT3, PLIN5, KLF2, PCDH11X, ARMC3, WASHC2C, GNL3, PRRC2C, TPD52L3, APC2, RPAP1, MYO15A, NRK, SEMA3F, NTN5, RNF157, WBP1, H1-5, ZC3H11A, TINF2, APOBEC3F, PPFIA2, BUB1, CTTNBP2, TENM2, MSH3, DYSF, PLEKHH3, RALGAPB, STOX2, CITED1, IHO1, SLC71A1, SALL4, TECPR2, PIP5K1A, GPD2, SMG7, SP7, ULK4, GGT6, MLYCD, LTN1, STARD9, KLHL29, TICRR, MCTP2, FGFR2, MCC, GTF2H1, SUPT20H, TSHZ3, DALRD3, IBA57, HIVEP3, IL17RD, DDX31, C16orf95, BMX, ATP13A5, SLC9C2, TMEM201, GEMIN5, USP1, ROBO1, CCNE1, CDS1, MAST2, ALB, DNAI3, FHOD3, GARIN5B, MAB21L3, FBXW9, RASAL2, FGFR4, EPB41L4A, CPEB2, SHBG, POU4F3, SYDE2, MCHR1, MAST3, TET3, TIAM1, H1-0, NLRP12, STARD3, PCDH19, OR4D9, SMURF1, ANXA3, ANXA1, SPEG, ODF4, COL6A2, NEIL2, STX5, TTLL8, KCNJ13, PTAR1, DMXL1, LRP6, HOXB3, EEF1D, GATA2, SGCD, ST8SIA6, ULK2, VAX1, DENND4A, ADGRB2, APOBEC3D, BPTF, LIN54, CSMD1, NAV2, MUC4, AFAP1, KIF16B, CLIP3, TCOF1, TRIOBP, TSC22D4, KHNYN, PHC3, XIRP1, TNK1, HIPK1, KIF21B, ALMS1, CFAP263, DBP, CCL14, PRDM2, GOLGB1, MCM9, NAP1L3, GTF3C5, PPP2R3B, BACH2, TLCD3A, KMT2A, HNF4G, CCDC15, EVL, BRPF1, DAAM1, PLCL2, IKZF5, HECTD1, DOT1L, CEND1, C6orf132, CNGB1, CD72, OTOF, ERMAP, PCDH11Y, SACK1A, STAB1, SHANK3, SP4, ZNF534, HLA-DRB4, ARNT, TCP11, NFATC2, PRMT2IP, NOP2, ZCCHC10, ESCO1, ATOH1, PCNT, FBXO40, RIMS3, DCAF6, PDLIM4, ZFHX4, CDC14B, SLC49A3, MYH10, TAP1, SLC35A2, REXO1, PODXL, ARHGAP6, DENND2A, CBX6, CYP2W1, GPATCH1, UBXN6, BARX2, LRRC31, MED13, MGAM, WDR81, SH2D5, PLRG1, PRCC, MIXL1, H1-2, NOL8, CRY2, MARK2, FEN1, RNF123, SERTAD4, RPRD2, IP6K3, NOL12, SOHLH2, PTPRZ1, CDC25B, PIGS, FAM193A, RBP3, RETSAT, COL20A1, SOS1, DLGAP1, BRD2, PITX3, MUS81, TGIF1, PLXNA1, MUC20, MYH9, PIK3IP1, SLC71A2, IL3RA, SGMS2, SSTR1, IP6K2, PDE8B, FRMPD3, USP53, KDR, NUFIP2, SRRM4, HUWE1, EGR1, TTBK1, NUP42, SNX33, YPEL2, PEMT, ATG16L1, MLLT3, MMS22L, SEMA4D, SOX11, HELB, BLTP1, PIEZO2, USP54, BLTP2, CRB1, RIN2, ASH1L, LAMA4, CFAP43, CCAR2, MINDY4, CHD7, UTF1, HORMAD1, MECP2, RAI14, GLI2, PML, TSEN54, PPP1R16A, BOD1L1, FAM53A, CDRT4, RASSF7, MESP2, KLF16, DCTN1, MACF1, CEP44, SPEF2, CLP1, VWA5B1, TTBK2, MUC19, CROCC2, KAT2A, TTC39B, RTKN, FRY, CDC20B, PRDM12, KCNH3, CHD6, C22orf15, H1-4, LRRC32, EDC3, ZC3H13, PLCE1, EPX, MXRA5, CNTNAP3, MAPK7, FGFR3, TSHZ1, MUC17, BRSK2, VAX2, NYNRIN, TTC38, LOC102724428, SLC39A10, RACGAP1, AFG3L2, ADGRG3, DNAH5, TRNP1, SIK1, PCDH8, SIX6, BRSK1, ANK3, GOLGA8M, MTTP, SPECC1, VRTN, WFS1, ARMC8, NPFFR2, DIS3L2, HMGXB4, ATP2C2, CCDC188, SACS, MIDN, NUCKS1, CATSPER1, CKLF, LAS1L, HOXA3, QRICH1, OR10S1, TAF5, DNAJC1, HAP1, TNRC18, PIK3R5, DCLK1, CNTNAP3B, PEX19, EFHD2, MEX3B, GMPPA, SRCAP, ASTL, HR, RRP1B, RIMS1, MCM4, CDC14A, AJUBA, VPS39, NACA, EPB41L3, SRCIN1, ZNF473, OR5T2, BCKDK, MC1R, SLCO4A1, UBAP1L, MLLT6, RECQL5, CAP1, R3HDM1, NLRP7, KRT19, ATXN7L1, SNAP91, MUC15, MICALL2, LUZP4, CSGALNACT2, SEMA3B, EFNB1, WDR91, BORCS6, GLYCTK, PKN2, PRSS36, PNMA3, WNK2, C18orf21, BCAS3, ARHGEF10, CCDC187, GEMIN4, DACH1, CDK13, ANXA5, FREM2, SCRIB, ZFYVE26, CCDC85C, YPEL3, MUC13, GMPR, USP11, CREBZF, MAP3K10, TAF6, DRP2, BOK, SLC25A46, SYNGAP1, TOP2B, GABRA6, KIF26B, CPSF1, SHISA7, YPEL1, IGFLR1, UBAP2L, SUGP2, ATP7B, S1PR2, SRRM2, LARS1, CENPB, P2RY4, SLTM, RPL13, KRT36, ARRDC3, BLTP3B, SLC29A3, FNDC1, SLIT1, NOM1, KDM1A, C2orf72, KIF14, CELSR3, C11orf86, C10orf71, SEZ6, MLLT1, SLC45A4, HELQ, CLASRP, PRRT4, SRP19, SLC35F5, TGFBR1, CDK12, PDZD9, SBK1, PDE12, ZNF532, CNGB3, INF2, MYBPC3, TSPYL2, SATB2, CLCN4, ZBTB7B, TTK, PHF21A, FLNA, ATXN7, EXD3, FNDC7, FGFR1, AIFM2, DPP6, CCAR1, KIF7, LGR5, SPATA31E1, PRUNE2, PRPF3, NYAP2, ARHGAP33, APC, ZFP91, MAP3K9, DSP, KDM5C, RIPK4, ZNF599, MORF4L1, GATAD1, RPL17, UBA6, TOPBP1, MTRR, UBR4, BRD3, MTUS1, KMT2C, BAD, ZNF445, MUC16, COL6A6, IQCN, EMD, ZCCHC14, CD300LB, CUEDC1, HERC1, WDFY3, NBAS, MN1, SMCR8, ACLY, RUNDC3A, CARD6, RGL1, DCDC2B, DENND1B, MCM7, SYK, FOXI3, KIF3B, GJD3, NOL4, OR4K3, LRP5, CXCL13, PDZRN3, NFRKB, KRABD3, GPRIN3, CADM3, EPB41L1, NEXMIF, POU6F2, LHX2, OBSL1, KLF12, RAP1GAP, DENND6A, DTX2, SCAPER, ACACB, OR4N4, SLF1, PZP, NUP93, C2orf42, HCFC1, MYH11, KIAA0825, MYOM3, POLA1, NDUFAF1, CRIPT, PCYOX1L, TIGD7, ZNF185, RBM48, SYT17, SLF2, PALLD, SHOC1, CCDC14, SYNE1, LCN6, FAM133A, TBC1D9, SYCP2L, MAPRE2, DET1, TMC2, SNX18, MAGEA2, SETD1B, APPL1, ING1, HGF, FCGBP, MCM10, OAS3, ITPKB, RNF26, CTNNAL1, GBE1, MMUT, MKI67, GOLGA8A, PPARD, ZDHHC5, ARHGAP32, H1-1, JCAD, PSG8, NUP214, SCFD1, DDI2, SEC24B, POLG2, EPS8, TNFAIP1, E4F1, NUP210, OR2H1, RBM26, PIEZO1, LHX6, IRS1, RYR1, MAP1A, SPACA7, RSPH4A, ODAD2, ASGR1, NR3C1, ZBP1, SHANK1, NSD3, RSBN1, ACOT6, ZBTB40, TAGAP, SYNM, TBX18, EP300, ADAT3, USP40, GPSM1, GLI3, PHACTR4, SI, SLC19A1, MTR, JPH3, ZKSCAN8, SEC23IP, EPHA8, BOD1L2, VILL, HJURP, CBL, ZNF418, MYO5A, MED1, EP400, TRIP12, SAMD7, SORBS3, HINT3, FYTTD1, CSMD2, CKAP5, PAWR, CCKAR, POLD3, AMZ1, BTBD9, MPO, CYFIP1, APAF1, SETX, CHD9, PIM1, CLMP, RIMS2, DEFB116, CEP295, ASXL3, NUP153, PIK3R2, TRIL, WNT9A, ZNF227, ASIP, PHF20, CNTN2, TMEM209, KIF20B, PCLO, HLA-DQA2, LIAT1, AQP1, ACSS1, STAU2, APOBEC3B, PXN, TEX55, ZFP36L1, MCM5, RSL1D1, TMEM247, TMEM151A, PBX4, PBRM1, KIAA0586, CSRP2, NDC80, FIRRM, BRICD5, SHANK2, SH3RF3, MAST4, CPNE5, MBOAT2, ZBED8L, KANSL1L, CPAMD8, RAD18, NOTCH1, CDX4, ARHGAP45, CLIP1, TNIK, PPIG, INTS12, BRD10, ZNF48, DNMT1, ELMO3, OR4K1, HLA-DQA1, CYLC1, AFAP1L2, BCORL1, NCOA2, ANKRD17, PIK3R4, BAHD1, LCORL, MKRN1, ATRX, GPR173, GPR162, HRH3, KLF3, AKIRIN1, TTC14, CEP170, FOCAD, TTN, SCYL3, AFDN, UBXN10, PHIP, A2M, UBN1, PDE11A, C3orf38, ARHGAP31, SYNE2, GOLGA3, PHF12, YDJC, KDM3A, USF3, SRRM1

Column: 41598_2017_5960_MOESM3_ESM.xlsx-Supplementary_Table_3-Unnamed_32
Caption: kinase substrates from PhosphoSitePlus6, we generated high, medium and low stringency consensus motifs for **3**  Supplementary Table 3
Genes (304): C1QTNF5, ABL1, KCNH1, PSPH, BLTP2, PSME4, DDX17, YTHDF2, HDAC7, CIROZ, KIAA1755, RAB11FIP1, KCNQ2, RGPD4, TRIO, RPS19, LAMP1, DNM3, SFI1, FJX1, ACP2, ZBTB21, CIPC, ANOS1, SYN3, PHLPP1, SPEG, RIPOR2, CDR2, SATB2, MAGEA1, RAPGEF1, DSP, GLCE, TMEM219, NYX, RAB3GAP1, REPS2, SLC39A3, TATDN2, PROB1, HDAC4, TTC39C, TMEM266, SCAF8, RNF126, SOWAHB, SPOCD1, TYRO3, MLLT1, DNAAF5, RUNDC1, HDAC5, DCTN1, RTKN, CRTAC1, MSL1, SNTA1, VGLL2, RGPD1, KMT2B, MAP1S, CCDC80, USP49, NOL8, ZSWIM6, TLN1, ABCC2, POMGNT2, LYPD1, YEATS2, SF3B1, STAT3, DENND1B, LLGL1, TNRC18, NAXD, GLI1, DRP2, CCL23, FNDC1, ZC3H4, RGS16, AGRN, TNIP1, UBR5, CIC, UBN1, C19orf47, ATP5F1A, YLPM1, NUMBL, SLC12A9, SATB1, EPB41L4B, SMC5, RPLP0, CARD14, MYO16, DNMT3B, FYCO1, EXOSC6, KIAA1549L, NTAN1, H2AC4, SLC7A3, RBBP8NL, MYOM1, GSN, HIVEP3, DCBLD1, UBTFL1, SYN1, ANKRD28, HOXA11, RGMB, RGPD2, NFRKB, MATR3, ELF4, LRRC45, PRSS8, FAM184B, B3GALT5, RGPD3, ZSCAN10, WWC1, H2AC12, HES5, ITIH6, ZNF770, ABCA12, CEP57, RTN4R, DRC2, E2F2, STRBP, CSRNP3, TMEM131, LSM11, CCDC85A, SKOR2, DEFA6, SLC25A24, PUM2, CRB2, MUC12, SERGEF, CECR2, H2AC7, INO80C, ST8SIA6, TRRAP, CGN, NRBP1, MROH6, KCNK4, PGA4, ABCC3, CTIF, SORL1, STK39, MAML3, DHX29, EP400, ESYT2, MLH3, SRP54, PCNX3, MAGEB2, ADGRL1, NCAPD2, SPEF2, RABEP2, GSAP, WIPF1, GTF3C1, UNC80, PHF20, SLC9A7, CDC42BPA, TMX2, SAMD1, KCNS1, IRF2BPL, CPQ, TM7SF2, ABCB5, ADORA2A, HERC2, TOM1, MAP4K5, C16orf96, ZNF319, H2AC14, GIT2, HOOK2, RGPD5, NINL, FAAP100, SREBF1, ITGA5, OTOG, ARSI, H2AC11, SPECC1L, WRNIP1, PRDM10, VPS45, TRIM64C, MRM3, FGD1, TAF4, PGA5, SLC25A33, DYRK2, NUMB, BARHL2, PIAS4, RFX8, SLC39A4, CNOT12, SPATA16, NOTO, VPS13B, FMNL3, KCNJ16, CPVL, TPBGL, OSBPL6, PANK2, RPL17-C18orf32, AMOTL2, FRY, APOB, PRSS56, BLTP3B, BHLHE40, DOP1B, PASD1, LRRC7, SRCAP, HMGN1, PGA3, WAC, ABCA13, ESPL1, RTF1, RPRD2, THPO, SARDH, FMNL2, ARAP3, RB1CC1, FLT4, RNF225, HIF3A, INO80B, KCNH2, GAL, RGPD8, CCDC68, WWC2, NFX1, PLA2G4A, MRPL10, CEP170B, GBX1, HDLBP, ZNF827, NUDT16, AGAP1, CNTRL, FBXL19, IHO1, LTN1, SLC9A8, SALL3, NCOA6, ANKRD12, MIDN, KCNQ5, SPEM2, POU2F2, ANKIB1, CYB561D2, MUC6, STRC, HDAC9, ANKRD33, TMEM132E, CTF1, MAP4, DIPK2A, MYBBP1A, NGF, TPR, CD6, SSC5D, PDHX, SDHA, CDC42EP1, TMEM158, GDF15

Column: 41598_2017_5960_MOESM3_ESM.xlsx-Supplementary_Table_3-Unnamed_34
Caption: kinase substrates from PhosphoSitePlus6, we generated high, medium and low stringency consensus motifs for **3**  Supplementary Table 3
Genes (497): DENND1B, KDM5B, TARS3, ARHGEF11, ARPP21, MEX3B, DSN1, ZDBF2, FAM90A10, C1orf216, HCN4, SPATA20, SH2B2, PRRC2C, CPLANE1, RALGDS, SRRM1, MAPRE2, AFF3, MADD, TTC14, NUP188, CMYA5, HOXD4, DMXL1, FRYL, FARSA, CASS4, PHC1, FGFR1, ACIN1, MED19, TNFRSF1B, HSF2, ZFC3H1, BRD2, APC, WDR87, IQCJ-SCHIP1, SERTAD4, RALGPS2, MEIOSIN, HSD17B8, FAM90A9, MFAP3, SYN2, TNIK, NBEA, PRAMEF1, FAM133A, RANBP10, SCAF1, DENND4A, INSM2, RNF126, WHRN, ZNF865, KIF1A, FAM90A7, TBCC, ZMAT2, FCHO2, CWC22, EIF2AK3, DCAF5, HIVEP1, BLOC1S3, DRP2, ESPL1, KCNAB1, FAM90A22, MLLT6, CLEC4G, STAG3, PTK2, CTTNBP2NL, CEP104, SEPTIN4, CNOT12, WWC3, SRC, NKAPD1, PHIP, MPRIP, CTNNA3, HDC, IL9R, GPR37L1, TJAP1, SSR3, CDSN, ENTREP3, LGR5, DIRAS2, TH, CACNG8, TOPORS, CIRSR, RGCC, APOB, TTC34, ANKRD27, OPRD1, EVI5, TEKT3, KMT2A, VPS37A, PRG4, RINT1, FAM90A14, STK33, FAM193B, NUF2, DDX3Y, SETD1B, ARHGEF17, BEND7, AKAP17A, MFAP3L, RBM15B, DDX3X, MRC1, JCAD, MSH6, AFF2, ARID4B, MBTPS2, EHBP1, RNPS1, PGAP1, AKAP12, QPCT, IRF9, TRPV6, POU2F1, FHOD3, GOLGA7B, ARHGEF38, POLN, EME1, ZNF503, FRMPD3, CHKB, ILKAP, RASGRP3, RFXAP, ZCCHC10, RPA1, OLIG2, UNC93B1, MRE11, KLF12, MAST2, BORCS6, HIVEP3, LEMD2, CSF1R, PNN, TUB, MYH7B, SALL1, ACACA, AHDC1, AMBRA1, KIF13B, NHSL1, MTMR7, RBM44, DBN1, CBX2, PRR13, FGFR2, MLLT3, HAUS7, NLRP3, ESYT2, POLK, FAM90A26, TRAPPC10, KIF3B, OPRK1, REM2, NOAZFP, ARHGEF7, CHP1, RELB, BRDT, DIP2B, CEBPB, NHS, NKTR, NAV3, RPRD2, SHANK1, TRIM24, PCBP4, ZBED11, GPR87, CKAP4, GOLGB1, UACA, ZBTB4, SALL2, TMF1, MIER1, C4BPA, MUC4, TECPR1, MED26, DBNDD2, NINL, DGKD, NAF1, GPR27, FAM90A8, RGS12, MAGI2, LOXL1, TACC2, MEX3C, EEPD1, RLIM, CNOT11, EDC4, SETD1A, INPP5D, MCTP1, ING4, IRS2, CCM2, NFE2L1, CDR2, TNK1, EVI5L, CECR2, NR1D1, ANKRD35, KCNMA1, NAP1L3, MYO18A, BRCA2, VEGFD, HEG1, BHLHE22, NKX6-1, VAX2, PPIG, CLASRP, MAP2, ELF2, THRAP3, APPL1, RIPOR1, KNSTRN, ARID3B, ARMC3, MAT1A, JMJD6, PRICKLE3, SRRM4, KCNAB2, EAF1, OVCH2, ARL6IP4, MUC16, ABCA13, VAV2, SREBF2, ATP8B4, PLEKHA4, UBTF, MYRIP, PLEKHN1, CAMSAP3, NRG2, JARID2, MTSS2, VPS37B, CHD9, SPEG, ATXN7L2, PHLPP1, WWC2, SMG6, SNAPC4, E2F4, ZC3H3, NRG3, SP140, GCN1, PEX12, CCDC66, RAI1, ACAD9, ARHGAP33, CBX3, RPS6KA2, HERC2, ING3, TIAM2, NRSN2, BRPF1, HIRIP3, ARHGAP9, CFAP97, BRWD1, PHLPP2, SYT14, RNF157, CSRNP1, CHD8, C1orf198, BICRA, TBC1D22A, IHO1, HSPB7, DNMT3B, KIF7, FSIP1, RHOBTB2, ATP7B, HECTD1, TMEM219, KLF4, RASGRP2, LZTS2, HDGFL2, BRWD3, KREMEN2, VPS35L, SLC39A9, CDK12, IGF1R, RCE1, GTF2E2, SZT2, SPTBN5, EPB41L2, AJAP1, MACC1, GPBP1L1, PDE4A, SOWAHA, DICER1, SART1, FAM90A23, RSRC1, UBR4, SOX11, COG1, TPPP, TLE2, ZBTB42, APC2, MAST4, FRMD4A, ZDHHC5, SH3PXD2A, ERF, RALGPS1, COQ2, PCIF1, SKIC3, MARF1, POU4F2, ITGB1BP1, HOOK3, CREBBP, SMG1, DACH1, PRAMEF14, ADGRF1, SCHIP1, RBM19, STAC2, KIF17, KIF22, ATN1, BIRC6, JPH1, CDC25B, WDFY4, TMEM40, OTX1, AKAP13, TRIL, PRAMEF13, NOLC1, AR, PPP1R12B, TCOF1, FNIP1, IRS1, CLK2, SRRM2, ARID1B, TRIO, PPRC1, TMEM9B, PRICKLE1, MYH15, ZNF703, MAP3K4, PTPRZ1, NEK10, GLI1, CORO7, FNIP2, MAT2A, NPAS3, STOML2, EAF2, ZBED8L, SHROOM3, TUBGCP3, LAMB1, SPEN, NCBP3, CHDH, ITPKB, PRKAA1, SHE, SRPK2, LUZP1, LRIG1, ZBTB21, SLF2, PTGER1, MYO9A, DNMBP, CIITA, NPAS1, CHPF2, BRD3, CEP350, LYSMD2, PRDM2, HERC1, ARFGAP3, POU2AF1, PITPNM2, NCKAP5L, ZNF318, POU6F2, DMRTC2, ROBO4, MEX3A, ATR, ZFP36L2, BAZ1B, MBTD1, NOL10, SH3TC2, ATXN7, FAM227B, MECP2, METTL24, TMEM179, KCNH4, FAM90A1, TSC1, TSHZ3, AMMECR1, C2CD5, SCN8A, KLHL1, TNRC18, NPAP1, SYNE2, GIPR, NHSL3, CAPN15, RSRP1, TDRD5, CCDC69, CLSTN1, URB2, LZTS3, ESS2, TTC7A, GTF2IRD1, SRCAP, FAM133B, DMP1, NLRC5, CHN2, DMD, LSP1, MAP3K7, BCL6B, FOXD1, EPHB6, MAP3K6, TENT4A, CNTN5, ATXN7L1, SLC22A6

Column: 41598_2017_5960_MOESM3_ESM.xlsx-Supplementary_Table_3-Unnamed_35
Caption: kinase substrates from PhosphoSitePlus6, we generated high, medium and low stringency consensus motifs for **3**  Supplementary Table 3
Genes (837): ADGRG4, RIMS2, GPR158, BIN2, GP6, PHACTR3, TMCO4, CCDC8, NAV1, HECTD4, FLT3LG, BYSL, BRAF, TANC1, TOGARAM1, ZNF585A, RIOK2, TMEM121B, JUNB, SAP30BP, POU4F2, NCKAP5L, DLG1, PKM, DVL1, NRL, SPATA31H1, PDK2, POLG, GLI3, NINL, SYNRG, SORCS1, FOXK1, SUN3, CELF2, PKIA, AKAP12, HOXA11, MUC5B, MUC21, TACR2, HES3, RNF157, MET, SEPHS2, LIPE, AHCTF1, EPOP, RGL2, COPS6, WNK1, NFE2L3, KLHL26, NRXN3, CNOT1, PHC3, CPXM1, DDI2, POU2F1, WDR90, PNPLA1, SPATC1, CD34, EIF3C, CXXC5, CELSR2, FILIP1, DRP2, HEG1, PTPRD, ZNRF2, KLHDC7B, AHNAK, CCDC82, NEK9, ABCG5, SPTBN5, ATG16L2, POM121, SHOC2, TSC22D1, CEP350, DIAPH1, TMEM131L, ZNF485, PLEKHG2, SHROOM4, NKAP, ETAA1, LMTK1, PCSK9, KMT2C, RO60, UPRT, CRTC2, MUC22, TMPRSS11B, DIP2B, BMPR2, CCNG2, SMC5, PROB1, RAPGEF1, SPEN, ZAN, CGN, PSTPIP1, KBTBD7, TSHZ3, SPATA2, ISLR, CCDC88A, SYNJ1, DDX51, BSN, PHTF1, C2CD2L, OR5D16, UBA6, MMRN1, CELF1, UNKL, SH3TC1, HES1, EXOC8, PCDHB9, MUC13, MYO1C, GAB3, AP4B1, CARD10, KRT19, BCL11B, MAGEB10, REM2, TRO, CD164, PUM1, SLC1A1, MISP, FOXP2, CSF1, CILK1, KRABD3, XRN2, PPP1R2C, RP1L1, HDAC2, SSC5D, DGKD, CLPX, PDCD6IP, IGDCC4, LCOR, ZNF200, MAPK8IP3, CDSN, EVI2B, CACNB3, PRAMEF1, LRRC47, OSBPL10, APPL1, GARRE1, SLC25A42, NSD3, HOXB3, OBSCN, NUP153, STARD9, GLB1L3, ASPSCR1, POM121C, PLAG1, TEF, KDM6B, MUC4, TMEM119, ZNF585B, SPEM1, TNFRSF1B, CACNG8, LRRC37A3, SPECC1L, MESP2, DENND3, NFASC, EPS15, WDR35, MRPS18B, EEFSEC, ADGRL3, AHNAK2, APC, OLIG1, POU2AF3, NIPSNAP3B, PCM1, PTPRZ1, SLC17A2, DSCAML1, HUWE1, CDX2, PPP1R12A, NOL4L, CIPC, USF3, SYNGAP1, MNMIP1, ABCA6, SUSD2, NET1, MICALL2, TMPRSS13, PCDHB6, AUTS2, CTIF, MTMR14, KDM1A, ANKS6, MLLT6, GPAA1, GDF7, GOLGA4, CIC, STRBP, NR3C1, HIF1A, COL18A1, TECTA, PERM1, QTRT1, TNFRSF13C, SH3RF1, ARHGAP4, PURA, SDC3, SEZ6, LTBP2, TRIM42, TBL1XR1, FAM117B, AQP5, PCDHB4, STAG3, SAMD1, CCDC18, CNTROB, KIF24, EMSY, BIRC6, MAP3K10, CNGA3, PRR22, GCM2, ARHGAP21, OXA1L, AMOT, ZC3HC1, AGER, GABPB2, SERAC1, ZC3H6, OPRPN, NDRG4, GJC2, EIF4B, FNDC1, NFIA, CCNL1, HLA-DPB1, RGR, XKR7, ZNF157, LRFN2, CIZ1, IQSEC2, CXXC4, MVB12B, RNF223, FAS, EPPK1, MAP1A, ASAP1, HMGXB3, ADGRF3, SRRM2, CDKN2AIP, EIF4ENIF1, NLRP6, ZIC2, SNRPB, ARID1B, ZFHX4, TCERG1, NUP62, UBQLN2, MGAM2, PCDHA9, RSL1D1, ZNF217, PCDHB16, AMOTL1, RDH8, ST18, SAMD4B, SCAF4, STK32B, DYRK1A, COL5A3, EIF3CL, FAM209B, MTUS1, FAM124A, CHFR, SPN, BICRA, KIAA1549L, NUFIP2, ENDOG, BRD3, PKN2, CTTNBP2NL, AP3B2, TSPAN16, SOX1, TIGD1, MINK1, CDH12, ANKRD17, CENPB, SPATA31D1, NETO1, HSD17B4, IFFO1, SLC1A4, MUC2, HASPIN, NHERF4, NHSL1, ECPAS, OTUD5, HMGCL, NRXN2, MIB2, UBR5, PHACTR2, ZFHX2, AMER3, SPACA4, PCDHB10, P3H3, HDAC1, TENT4A, C19orf18, RFXANK, MBD6, TMEM108, PAN3, PCDHAC1, SLC1A6, FAM86B2, EPB41, HNRNPUL1, UBN2, ZBTB48, TNRC6C, FAXC, CADM1, ZNF185, CENPN, MARK1, EPHA2, TBX15, CEP250, USP44, PIKFYVE, LMNTD1, SUPT20H, MAP3K1, REST, MUCL1, PNISR, HNF1A, POU6F2, SMAD6, SENP6, SEMA6B, TEP1, CASP8, NFE2L1, GRPR, IL1RAPL1, TNRC18, FAM222A, ABCA2, PCDHB3, ERBB2, SOX6, MUC19, CAMKV, RNF111, PKP2, SART1, MIDN, KIF13A, CBARP, BBX, FAT4, ARSA, NISCH, RIMS1, SMARCC1, AAK1, MUC5AC, PER3, SLC6A9, MTCL3, RMP64, TBL1X, NUP58, GALNT3, KMT2A, DACH1, S1PR1, ONECUT2, XRN1, SLC22A11, PDZD2, ZBTB11, FAAH, DACT3, ACAP3, MUC17, CDH26, HIRIP3, DLG5, RALGAPA1, FGF5, RBM15, RDH10, CLASP1, LY9, FN1, OSBPL6, ANKRD24, FLG, R3HDM1, RNF208, HIPK2, RAB11FIP4, TAF3, NUP210, ADD2, FOXO3, PPP2R1A, GLP1R, RNF19A, ZNF385B, RAD23B, SNAP91, TAF4B, LRRC37A2, IRS1, SIK1, SENP7, EIF2AK3, CNGA2, MTDH, FAM209A, ERCC3, PCDHB12, BBIP1, PRRC2A, DCAF11, DISP3, DMXL2, SALL2, NR4A1, KIAA1614, PCDHB13, VCP, EOMES, RNF212B, PORCN, MAP3K21, LRRFIP1, PHLDB2, DNAJC14, TCF3, CDC42BPB, UBQLN1, ARGLU1, ATN1, POMC, LRFN5, COPG2, MAMLD1, ZAP70, BAZ2B, KANSL3, TOP2A, KLRG2, PRTG, TSC22D2, MAP3K9, ABCF2, TLN1, PAXX, ICAM4, FOXI1, LSM14A, YIPF1, SYDE2, RALGDS, MXRA5, PPM1E, HCFC1, CFAP100, PCDHB2, TDO2, FRMD6, SKOR1, BARX2, CCDC92, TRIM71, CCSER1, SETD1A, ZNF23, APP, PKHD1, TACR3, ZNHIT2, PCDHA12, PRICKLE3, SLC24A1, UBC, MUC3B, CDCA8, TMEM132E, GJD3, RYR2, NUP54, TNC, GSK3A, GLCCI1, XRCC6, VWA5B2, UAP1, CDH9, NRXN1, ANK3, RUNX1T1, SND1, TMCC2, ARID4B, PCDHB5, TLE1, ZNF362, TECPR2, PCNX2, RALGAPB, TAB2, SNAPC4, LCA5, DBNDD2, MEPCE, GMCL1, ING3, LRIF1, FOXK2, EPHB4, PSMD6, CACNA1C, ZC3H12A, AFF2, KIF1B, EGLN2, ZSWIM6, PCDHB14, PHLDB1, MTOR, SFMBT2, MAST4, ERV3-1, TECPR1, CFAP410, C1orf198, SP4, TNKS2, NDRG2, GTF3C2, CITED2, LOC102724428, ZNG1F, ZCCHC10, LZTS2, SNCAIP, THAP4, TLN2, ZMYND8, SHF, ACAN, NHS, CARMIL3, DNAH10, PCDHB8, GPATCH8, QSER1, FNBP4, HMMR, ABL1, PCARE, MCM8, SIX5, ARHGAP39, TNKS, SCN9A, SETD1B, PCDH9, FAM3A, KMT2D, SORCS3, FBXL7, ZNF469, SLC1A7, VEGFB, TRIM66, ZBTB4, PRRT4, NFX1, OTUD1, IGHMBP2, UBB, CADM2, PHC1, CDK11A, FAM177A1, PCDHB7, PHF2, ASB11, TCOF1, POLM, SPEG, FRYL, MED1, E4F1, PCDHB11, ZNF160, BSCL2, CNGA1, PPP1R12C, SLC1A5, GNPAT, RBM46, PKN3, BRD10, SFXN5, FRMD4B, PPFIBP2, ILRUN, NCOA6, TRIM26, ZNF236, FAM171A2, FOXC1, RIPOR1, WBP1L, ZFHX3, PGM2, BACH2, FAT3, CDK11B, NOP9, MYBBP1A, ALMS1, HADH, HOXC13, SCN5A, EPN2, RPS27A, C19orf47, SECISBP2L, NANOS1, TBC1D10B, BPTF, ZCCHC14, PIGO, POLDIP3, CD300LG, SNX33, TMEM158, RTKN, RFX6, SPAG16, COL28A1, SH3BP5, RBBP8NL, SLC27A5, EPHA5, NPLOC4, INTS8, CDRT15L2, UNC80, TBX1, ADGRG1, AXL, PPIF, PRR14, AGFG1, HNRNPD, MSRB2, COL20A1, SLC22A6, RP1, MAP3K7, VCPIP1, AMIGO3, PROSER1, ANKRD65, GIPC3, KIAA0232, ZNF207, MARCKS, ZSWIM8, CPD, ESYT3, ANO2, MTF1, ANKHD1, NRG3, MOGS, LY6G6F, SOX11, ARHGAP10, TMEM200A, TBL1Y, MICALL1, CCDC88C, STXBP4, TMEM64, APOF, CACNG4, TRMT9B, ARHGAP31, UBA52, DSP, KBTBD6, PRDM6, SRCAP, LRRC37A, CEP131, DDHD1, BRWD1, NUP214, FRY, EIF4A3, TBX4, SLC1A3, SEL1L, CDV3, MPDZ, HPS4, TNXB, OVGP1, CMYA5, ZKSCAN5, DNAJC21, HECTD1, COL8A2, GATA4, ADAMTS14, NRP2, MANSC1, SH2B2, AJAP1, EXD2, BCORL1, BICC1, SLTM, SFSWAP, SLC9A3, ARSJ, CDH7, GRIP1, OLFML2A, DIP2A, CDCA2, MAP7D3, HLX, SUN2, EPB41L4B, CHIA, HOXC6, ZNF468, ASAH2, IRX3, RNPS1, EHBP1L1, ALPK3, GIPR, BAG6, CD300C, RTL9, IFT74, MRGPRD, TSC1, UNC50, C10orf62, CASP10, CASR, ZCCHC7, MUC3A, NAV2, SETDB1, SERPINB9, GCN1, RAPGEF2, ATMIN, DELE1, IRF2BP1, WDR7, DVL3, SF1, MAST3, PAOX, MEOX2, RAI1, MUC16, FAM174B, RIMS3, SAMD4A, KRT77, IRAG1, DCAF10, GMCL2

Column: 41598_2017_5960_MOESM3_ESM.xlsx-Supplementary_Table_3-Unnamed_36
Caption: kinase substrates from PhosphoSitePlus6, we generated high, medium and low stringency consensus motifs for **3**  Supplementary Table 3
Genes (18): SLC71A2, NBEA, TRIOBP, CACNB2, ZNF503, RTL6, ALPK3, NFATC4, SLC24A1, SCN5A, RCOR1, LIPE, PAK1IP1, CARMIL2, UNC80, RYR2, INPP5J, POGZ

Column: 41598_2017_5960_MOESM3_ESM.xlsx-Supplementary_Table_3-Unnamed_38
Caption: kinase substrates from PhosphoSitePlus6, we generated high, medium and low stringency consensus motifs for **3**  Supplementary Table 3
Genes (50): TENT4A, DVL2, CREB1, HDAC4, SETD1B, EP300, BHLHE22, APBB2, USP34, RXRB, NUMB, ARHGAP33, HOOK3, HIVEP2, CCNT2, ECT2, ABCC3, APC2, LMTK2, NUMBL, MED19, SIK2, CDKN2AIP, CREM, VILL, TAF2, RNF19A, APC, ARMH4, CREBBP, DIP2A, TRPC1, COPG2, PI4K2B, COPG1, PALMD, CC2D2B, PLEKHG3, MAP3K7, RGS12, RIPK4, TSGA10IP, BRD3, ATF1, JADE3, ZBBX, HEATR5B, VCF1, TSC2, DIP2B

Column: 41598_2017_5960_MOESM3_ESM.xlsx-Supplementary_Table_3-Unnamed_39
Caption: kinase substrates from PhosphoSitePlus6, we generated high, medium and low stringency consensus motifs for **3**  Supplementary Table 3
Genes (170): CHD8, LRRK1, HECW1, KLHL1, NRG2, TMEM40, EIF3B, TUT4, EHMT1, REXO1, PPIG, KATNIP, SERTAD4, PRDM6, NR4A1, MEX3B, JMJD6, ENTREP2, NUFIP2, RTN4, SOX4, KCNH2, ANKRD12, SETD1A, NKX6-1, GJA5, PHLPP2, FGFR4, BRD2, YEATS2, GGA1, MLLT3, FHDC1, CFAP54, PHIP, SRRM2, SYN2, RNF126, SHB, NPAS1, FBXO41, HOXA10, SOCS7, CRELD2, PLPP6, PWWP2B, MMAB, DCAF5, ZCCHC10, CALCRL, EIF2S3, TNFRSF6B, NEURL1B, NARS1, PHKG1, RBMY1B, MEX3A, ZBTB4, NACA, POU6F2, ATRIP, PRR13, FAM227B, BICDL2, RNPS1, MAPK15, MUC5AC, FKBP15, BCL6B, R3HDM1, PHKG2, PRG4, BRPF1, IRF2BPL, ZBTB7B, EDC4, ELOA, ARL6IP4, PHF3, GTF2H1, CAMK1D, SPEG, RASSF10, LRP4, CTTNBP2, CAMK1G, PRKAA1, BRSK1, CORO1A, LAMP3, SCN7A, FAM193B, CLASRP, PDZD7, ADGRV1, CD101, RNFT2, SH3RF3, FBLN2, FOXC2, KRTAP10-10, VPS37A, PNCK, IRX6, RBM15, SYNE1, NCKAP5, BAHCC1, FOXF2, TCERG1, VASH2, TLE1, NFE2L1, HDGFL2, KIAA0232, VPS35L, SNAPC4, BRSK2, NYAP2, GREB1, ATN1, LZTS2, SETD1B, AFF2, RBMY1C, FCGBP, RANBP10, JCAD, NOLC1, LURAP1L, PRKAA2, ZBTB3, EPHB6, SLC25A10, MEIOSIN, PNN, RLIM, ZNF703, HOXD4, XPO4, CHD9, KCNMA1, PCNX3, PGR, KLF12, RBMY1F, WBP1, RBM20, CCDC6, RIOK2, HECTD4, NFAT5, GLI1, MUC16, ZFP36L2, DBN1, KLF4, CIRSR, PDIK1L, KRT40, AJUBA, SHE, TNRC18, CAMK1, RGS9, NINL, HSFY1, CIAO1, CAMK4, MICAL2

Column: 41598_2017_5960_MOESM3_ESM.xlsx-Supplementary_Table_3-Unnamed_40
Caption: kinase substrates from PhosphoSitePlus6, we generated high, medium and low stringency consensus motifs for **3**  Supplementary Table 3
Genes (53): LCE5A, GAD1, PRKAA1, DOP1B, SATB2, MEX3B, KLF5, PERM1, EHMT1, CX3CL1, RGL3, COP1, CHRNA4, TNIP1, ACD, BMAL1, PPP1R2C, MIDN, LCE2A, SLC7A4, SCAF1, SPECC1, FNIP1, CARMIL2, PRICKLE3, NACC1, PPP1R15A, PPP1R35, PRKAA2, PACSIN1, LCE2D, CIC, NPAT, DRP2, DOT1L, USP31, TRPC1, C4orf46, SUPT7L, PRMT2IP, DOP1A, AJUBA, MCTP1, PLCB3, ULK1, ANKRD11, CAMKK2, PDZD7, SYNJ1, NFE2L1, BTBD17, OTX1, HSFY1

Column: 41598_2017_5960_MOESM3_ESM.xlsx-Supplementary_Table_3-Unnamed_41
Caption: kinase substrates from PhosphoSitePlus6, we generated high, medium and low stringency consensus motifs for **3**  Supplementary Table 3
Genes (8): NRXN1, LTN1, MPDZ, CDC42EP4, MUC16, CASK, KIF11, C22orf31

Column: 41598_2017_5960_MOESM3_ESM.xlsx-Supplementary_Table_3-Unnamed_42
Caption: kinase substrates from PhosphoSitePlus6, we generated high, medium and low stringency consensus motifs for **3**  Supplementary Table 3
Genes (440): LMTK3, NRG2, SRRM2, TTLL7, AFF3, SCN1A, AEBP2, CDS2, SMTNL2, CTTNBP2NL, KLHL1, CRY1, SH3PXD2A, TNFRSF10D, KMT2A, UNC13D, CEP95, PHF2, KIF21A, NKAPD1, NGRN, ERF, SENP6, MAGEA12, TMEM131L, AFF4, MADD, UTRN, CRAMP1, KIDINS220, GPR156, HELB, SPANXN3, NFE2L1, ARL6IP4, HDGFL2, EGR1, TTLL8, E2F4, SLCO2A1, WDR76, DENND2B, HELT, FBXW7, HRH3, PAN3, TONSL, GTF2IRD1, ARID1A, PCDH11Y, CWC22, NAV1, PPP1R37, JMJD6, NPHP1, LMTK1, RFWD3, MAP1A, NCBP1, NAV3, EDC4, FAM90A23, PRG4, POU6F2, SPANXN2, DSPP, UBE3C, DAGLA, SUPT3H, SUPT5H, KCNMA1, SOX11, CXXC4, ATRX, RNF19B, PHLPP2, STON2, TENM4, FLT3, MAGEA6, CMSS1, FAM90A14, KDM4C, SNAPC4, CADPS2, SETDB1, PPP1R15A, SOX8, NUFIP2, PNN, RLIM, GPATCH3, OTX1, SNX1, CENPB, UBR4, CHEK2, MAGEA10, HP1BP3, CAP2, DROSHA, NKX6-1, SIPA1L1, PRDM2, SGCZ, MED26, USP24, NPAS1, NAV2, HOXA11, INSM2, FGFR3, TBX3, CBX2, FRYL, SIRT2, MAMDC2, TMEM71, SKIDA1, TENT4A, MCM2, TXNDC2, LYST, ZCCHC10, NRG3, MLLT1, BSN, SNAPC3, MBTPS2, KANK1, SLX4, BRD4, KANK3, BRWD3, RAB33B, RANBP10, ACTL9, EPHB6, TSHZ3, MGARP, SYNM, ANKRD36C, THRA, NFKBIB, PDZD9, ATXN7, PPP1R12B, AFDN, FAXC, BRD2, ANKRD11, MLLT6, SHQ1, MBTD1, FLG, CHD8, EVA1A, FAM90A22, BLTP3B, OLIG2, RNF126, TEX2, SETD1B, SYN2, CBX3, EVI5L, C19orf33, BCOR, CSRNP1, GPC6, ZBTB4, UTP25, LOXHD1, AP3B1, PLEKHH2, MUC12, HEG1, DHX57, FAM133B, CFAP100, ING3, NCOR1, INPP5J, PPIG, CTDP1, RAPGEF6, RAI1, ZNF639, CXorf66, ZNF536, PSME3IP1, RELCH, TERF2, DDX20, RANBP2, ESPN, NOP2, FAM90A8, FBXL19, ANKRD36, HLX, POU4F2, OBSCN, CCDC191, AVEN, CHD1L, MLLT3, ABTB2, P2RX2, PRR13, PRICKLE3, CREB3L2, ARHGAP11A, CHD2, IRF2BPL, THOC5, CCNT2, NHSL1, REV3L, PDZD2, FAM227B, TTF2, DLL1, LURAP1L, ANKRD17, EAF2, PHAX, ATN1, SETD1A, NFRKB, ZNF550, DLG5, ZNF865, PSD2, TNRC18, DMP1, RD3L, PPP1R12A, SHE, GREB1, TNKS, SP4, CASS4, GTF2F1, DNAAF8, IL16, TCF7L1, TCOF1, CTXN3, JCAD, ZC3H3, GPATCH1, TRANK1, NOLC1, FOCAD, SRL, RBBP6, FAM90A1, C17orf75, HERC2, PHF14, NR1D1, GORASP2, AGRN, CHD9, DCAF5, IWS1, MPHOSPH9, WBP4, GOLGA5, NAP1L3, EML4, OXSR1, CHD1, DCAF8, ARID4A, PRDM6, HIF1A, PRDM4, ARID4B, KRT19, AFF2, C2orf68, MAPK8IP2, RFX8, MAP3K10, FCHO2, CDSN, EZH2, MARK3, BRD3, FRY, PDE4D, MEIOSIN, VRK3, AKAP12, EAF1, TMEM40, C2CD2, FAM90A10, RTF1, SALL1, SLC9A5, CACNA1C, TSSK1B, FAM90A7, CTR9, EPB41L2, RBM28, SOCS7, MEX3B, KIF21B, BCL6B, SIRT1, CUL4B, IFT80, NUCLEOLIN, ZSWIM8, MPRIP, AJAP1, SOX4, MAGEC3, TIAM2, MEX3A, CCDC6, NKTR, TBX18, OLIG1, ZNF652, KMT2B, BAZ2B, CIRSR, NOL10, KLF6, ADGB, NEDD4, C11orf96, FAM133A, CLASRP, ZNF653, MBOAT2, NPAS3, KRI1, FIP1L1, MICAL1, C9, ZC3H4, TTN, PTCD3, NIPBL, CYLC2, FAM90A26, SH2B2, ATXN7L1, SERTAD4, KCTD16, LRRC43, HECW1, BRMS1, CHAF1A, DHX37, HIPK2, CCSAP, SCN4A, LZTS2, PROCA1, HEATR3, MUC5B, GLCCI1, AFF1, NHSL3, CRY2, PPP1R26, N4BP3, SDAD1, WNK4, DMKN, RALBP1, ANK3, BICRA, RPAP2, SDK1, CWF19L2, CDKN2AIP, MTSS2, FOXC1, SALL2, CCDC82, GOLGA7B, CARF, NCAPD2, GABRQ, UBTF, MAGEA3, SPIRE1, ERCC5, SUDS3, NKAP, PPP6R3, OC90, CAMTA2, ENTREP3, PTPRN2, USP31, PHF20L1, ALK, SPEN, RNF111, FAM193B, BRDT, ARHGAP33, RNPS1, MTERF4, REXO1, ARHGEF10, FAM90A9, ZDHHC7, KDM4B, MEPE, HSPB7, KLF12, CFAP97, BRPF1, DYNC2I1, TRIM44, KMT5B, RNF20, NAF1, DACH1, ZNF703, PLEKHG3, RPH3AL, PCDH11X, ZNF416, INO80, AKNA, SPAG8, TAF1, PPRC1, IFT46
